Source: Rummagene, which extracts columns of genes from supplementary tables. Genes are given as human symbols even where the study used another organism, and not in the table's order.

Genes (198): A1CF ABCA1 ABCA6 ABCB10 ABCB11 ABCG2 ABCG5 ABCG8 ACAN ACO1 ADAMTS10 ADAMTS17 ADAMTS3 ALB ALPL AMPD3 ANGPTL2 ANGPTL3 ANGPTL4 APEH APOA1 APOA5 APOB APOC3 ASGR1 ASXL1 ATR B4GALNT3 BAK1 BIN2 CA1 CAD CARHSP1 CASR CAVIN2 CD36 CETP CHEK2 CHTF18 CKAP2L CLDN10 COL1A1 COL27A1 COL4A4 COL5A3 COQ8A CPS1 CREB3L3 CRISPLD1 CST3 CXCR2 CYP27B1 CYP2R1 DDR2 DES DHCR7 DHX38 DIS3L DPP10 DPP9 DPYD DTL EDEM1 ELOVL7 EPOR EXOC3L4 FCGRT FIRRM G6PC1 G6PC2 GCK GCM2 GFI1B GFPT2 GGT1 GHR GHRH GHSR GMPR GNB1 GP1BA GP1BB GP5 GP9 GPLD1 HAL HBA2 HBB HBM HK1 HMGA2 HNF4A HROB HTRA1 IGF2BP2 IGFALS IGFBP3 IHH INSR INSRR IQGAP2 ITGA2B JAK2 KLF1 LCAT LDLR LIPC LIPG LPL LRP2 LY75 LY75-CD302 LZTR1 MC4R MOB3C MPIG6B MPL MYO9B NF1 NPC1 NPC1L1 NPR2 NPR3 NR1H3 PAPPA PAPPA2 PCSK9 PDE3B PDZK1 PEAR1 PFKM PIEZO1 PKD1 PKHD1 PKLR PLEKHO2 PLIN1 PLTP POLB POLE PPARG PRPSAP1 RASA2 RASA3 RHAG RHOF RRBP1 SCARB1 SCUBE3 SEC16B SEC23B SERPINF2 SH2B3 SHBG SIGLEC1 SLC22A12 SLC22A2 SLC22A7 SLC2A9 SLC30A8 SLC34A3 SLC38A12 SLC39A5 SLC47A1 SLC4A1 SLC5A2 SLC68A1 SLCO1B1 SLCO1B3 SLCO1B3-SLCO1B7 SLFN14 SPTA1 STAB1 SYNJ2 TENT5C TERT TET1 TFR2 TFRC THBS3 TIMD4 TM6SF2 TMEM97 TMPRSS6 TNFRSF10B TNFRSF13B TUBB1 TYMP UGT1A1 UGT1A10 UGT1A3 UGT1A4 UGT1A5 UGT1A6 UGT1A7 UGT1A8 UGT1A9 ZFAT
Column: 41588_2024_1919_MOESM4_ESM.xlsx-Table_S6_161k_DeepRVAT_gene_di-Gene_symbol; 41588_2024_1919_MOESM4_ESM.xlsx-Table_S6_161k_DeepRVAT_gene_di-Ensembl_ID

Genes (920): A1CF ABCA1 ABCA6 ABCA7 ABCA8 ABCB10 ABCB11 ABCB6 ABCC2 ABCG2 ABCG5 ABHD14A-ACY1 ACACB ACAD10 ACAN ACE ACO1 ACSM2A ACTG1 ACTN1 ACTN4 ACVRL1 ACY1 ADAMTS10 ADAMTS13 ADAMTS17 ADAMTS3 ADAMTS4 ADAMTS6 ADAMTSL4 ADGRE5 ADH1B ADH1C ADRA1B AEBP1 AGER AKAP11 ALAS1 ALAS2 ALB ALDH16A1 ALDH1L1 ALDH5A1 ALDH8A1 ALDOB ALPI ALPL AMIGO1 AMN AMOTL1 AMPD3 ANGPTL2 ANGPTL3 ANGPTL4 ANGPTL8 ANK1 ANKH ANKRD11 ANKRD12 ANKRD27 ANKS3 ANKZF1 ANO1 APEH APOA1 APOA5 APOB APOC3 APOE ARG1 ARHGAP10 ARHGAP18 ARHGAP21 ARHGEF16 ARK2N ARL6IP4 ARMC5 ARPC1B ARSI ASB8 ASGR1 ASPN ASXL1 ATAD2 ATAD5 ATAT1 ATG16L1 ATG4C ATM ATP11C ATP13A1 ATP7B ATR ATRIP ATXN2 AXIN1 AXL B4GALNT3 BABAM2 BAIAP3 BAK1 BCAM BCAS2 BCL2L1 BCL3 BECN1 BEST2 BIN2 BIRC5 BLTP1 BLTP2 BLVRB BORA BPIFB6 BTG2 BTN3A3 BTNL2 C1orf115 C1orf185 C2 C2CD4A C3 C4B C6orf15 CA1 CABIN1 CACFD1 CACNA1S CAD CALR CARHSP1 CASR CAVIN2 CBFA2T3 CCDC121 CCDC66 CCL22 CCNA2 CCND3 CCNF CCNP CCT6B CD226 CD248 CD36 CD68 CDCA4 CDSN CEACAM20 CEL CELSR2 CERS2 CETP CFAP65 CFAP96 CFTR CGN CGNL1 CHAD CHD2 CHD3 CHEK2 CHTF18 CIB3 CKAP2L CKAP5 CLASRP CLDN10 CLEC11A CLIP1 CLNK CLPX CLSPN CLU CMPK1 CNNM3 CNNM4 CNPY2 COL27A1 COL4A4 COL8A2 COQ4 CP CPNE1 CPT1A CPZ CREB3L1 CREB3L3 CRISPLD1 CRISPLD2 CRLF3 CSF1R CSF3 CSF3R CSPG4 CST2 CST3 CST9 CST9L CTU2 CUBN CUX2 CXCL2 CXCL6 CXCR2 CXCR4 CYP1A2 CYP21A2 CYP24A1 CYP27B1 CYP2A6 CYP2R1 CYP3A7 CYP3A7-CYP3A51P DAP DAXX DCLRE1B DDR1 DDR2 DENND2C DENND4B DGAT2 DGKD DGKZ DHCR7 DHX16 DIAPH1 DIDO1 DLC1 DLK1 DNAH1 DNAH12 DNAH2 DNMT3A DOCK5 DOCK8 DPP9 DRD5 DSCAM DST DTL DUSP16 DYSF E2F2 E2F4 E2F8 E4F1 EBP ECE1 EDEM1 EEF2 EGLN1 EGLN2 EHBP1L1 EIF2AK4 EIF5A ELN ELOVL7 ENG EPB41 EPB41L5 EPB42 EPO EPX ERBB4 ERN1 ESR1 ETV6 ETV7 EXD1 EXOC3L2 EXOC3L4 FAAH2 FAM111A FAM117A FAM186B FAM234A FAP FBLN5 FBN2 FBRSL1 FBXL12 FBXL16 FBXL19 FBXW5 FBXW9 FCGR2A FCGR2B FCGR3A FCGRT FER FGB FGF2 FGFR3 FHOD1 FIBIN FIGNL1 FLG FLNB FMNL3 FN3K FNIP1 FOXA3 FUT2 FXR2 FXYD1 G6PC1 G6PC2 G6PD GABRA3 GATA5 GATM GBA1 GBGT1 GC GCK GCKR GCM2 GFI1B GFPT2 GFUS GGT1 GGTLC1 GHRH GHRHR GHSR GIGYF1 GIPR GJD3 GLI3 GLRX5 GLTPD2 GMPR GNB1 GNL1 GP1BA GP1BB GP9 GPLD1 GPR151 GPR35 GPSM3 GRAMD1A GRAMD2A GRB7 GRK6 GRM4 GRTP1 GSDMB GSE1 GTF2E2 GTF2H1 GUCY2D GYG1 GZF1 H1-4 H2AC14 HAL HAMP HAPLN3 HBA1 HBA2 HBB HBM HDAC6 HDGFL2 HEATR6 HECTD1 HECTD4 HERC1 HGF HGFAC HJURP HK1 HLA-DRB5 HMG20B HNF1A HNF4A HPD HPN HR HSD11B2 HSPA6 HSPA9 HSPG2 HTRA1 HYAL2 ICE1 IFITM5 IFT140 IGF1 IGF1R IGF2BP2 IGFALS IGFBP3 IGFBP6 IGSF23 IHH IL17RA IL17RD IL1A IL27RA INPPL1 INSC INSR INSRR IQGAP2 IRF3 IRS1 IRS2 IRS4 ITGA2B ITGB3 ITPR3 JAK2 JAML JMJD1C JMJD4 KALRN KAT2B KDM2B KDM5B KDM6B KIAA0586 KIFC1 KLF1 KLF2 KLHL20 KNTC1 KRTCAP3 LAPTM5 LARP1 LCAT LCN8 LCORL LDLR LDLRAD4 LILRB5 LIPC LIPG LMO7 LOXL2 LPL LPP LRP1 LRP10 LRP2 LRRC66 LRRC75B LRRC8A LTBP2 LTBP3 LY6G6C LY6G6F LY75 LY75-CD302 MAP3K10 MAP3K11 MAP3K15 MAS1L MC3R MC4R MDC1 MED17 MED20 MED22 MEPCE METRN MFSD2B MICA MICAL1 MITF MLXIP MMACHC MOB3C MOGAT3 MPDU1 MPIG6B MPL MPND MPO MROH2A MRPL9 MRPS15 MRS2 MSR1 MSTN MT1M MTM1 MTMR11 MTMR2 MTOR MUC22 MUC3A MYBPC3 MYH9 MYO18A MYO9B MYOC NAA25 NAGS NBN NBPF3 NCAPG2 NCOR1 NECTIN2 NEK7 NELFCD NEURL2 NEURL4 NF1 NFASC NFAT5 NFE2 NFIC NGEF NHERF1 NHERF2 NIM1K NINL NKAPL NKPD1 NKX2-3 NLGN2 NLRP3 NLRX1 NOP14 NOTCH1 NOTCH4 NOX4 NPAS4 NPC1 NPC1L1 NPFFR2 NPHP3 NPR2 NPR3 NR0B2 NR1H3 NR1H4 NR1I2 NR1I3 NRBF2 NRK NUP88 OBSCN OPRPN OR10R2 OR10T2 OR2L5 OR2T12 OR6F1 OR6K2 OR6N2 OSGIN1 OVOL1 P2RX7 PAAF1 PACC1 PACSIN1 PAH PAPPA PAPPA2 PARP9 PARPBP PBX1 PCDHGA2 PCDHGA4 PCDHGA8 PCDHGA9 PCDHGB5 PCDHGB6 PCDHGB7 PCDHGC4 PCK1 PCNX3 PCSK9 PDE11A PDE3B PDE4D PDGFRA PDX1 PDZK1 PEAR1 PFAS PFKFB1 PFKL PFKM PFN1 PGGHG PGM2L1 PHAF1 PHC3 PHF19 PHKB PHOSPHO1 PI16 PIEZO1 PIK3CG PKD1 PKD2 PKHD1 PKLR PLA2G12A PLAG1 PLCD1 PLD1 PLEC PLEK PLEKHO2 PLG PLIN1 PLPPR2 PLSCR4 PLTP PMM2 POLB POLE POM121L2 POR PPARA PPARG PPIL2 PPP1R13L PPP1R18 PPP4R1 PRC1 PREB PRELID3B PRKG2 PRPSAP1 PRR12 PRRC2A PRRC2C PRRG3 PSMD13 PSRC1 PTCH1 PTH1R PTK7 PTPN11 PTPN3 PTPN6 PTPN7 PTPRH PTPRJ PVR PXN PYGM RAB38 RAB44 RALGAPB RAP1GAP RASA2 RASAL3 RASGRP2 RASSF1 RBKS RBM14 RBM47 RC3H1 RCL1 REXO4 RFC1 RHAG RHCE RHOD RHOF RIC8A RIF1 RIN1 RIPOR1 RIPOR2 RIPOR3 RLN2 RMC1 RNF128 RNF186 RNF20 RNPEPL1 RORC RPL3L RPL5 RPS6KB2 RRAGC RRBP1 RRM1 RRP12 RSRP1 RTEL1 RTTN RUNX1 S1PR2 S1PR4 SAG SAMD4A SAMHD1 SAPCD1 SBNO2 SCAF1 SCAP SCARB1 SCARB2 SCMH1 SCRN3 SCUBE3 SCYL1 SDCBP2 SEC16B SEC23B SEMA4G SENP3 SERPINA1 SERPIND1 SERPING1 SERPINH1 SETD1B SF3B1 SH2B3 SH2D5 SHANK1 SHBG SHOX SIDT2 SIGLEC1 SIPA1 SIRPG SIRT3 SIX6 SKP2 SLC12A1 SLC12A3 SLC15A2 SLC1A1 SLC22A11 SLC22A12 SLC22A2 SLC22A3 SLC22A7 SLC25A30 SLC25A45 SLC28A2 SLC2A4 SLC2A6 SLC2A9 SLC30A10 SLC30A8 SLC34A1 SLC34A3 SLC39A5 SLC44A4 SLC47A1 SLC4A1 SLC5A2 SLC5A3 SLC6A19 SLC7A9 SLCO1B1 SLCO1B3 SLFN12L SLFN14 SMAD6 SMC4 SMG7 SMIM29 SNAP29 SNX17 SNX8 SP7 SPAG7 SPARC SPATA31H1 SPDL1 SPECC1L SPEM1 SPHK1 SPSB3 SPTA1 SPTB SRRM2 SRSF2 SSTR4 SSTR5 STAB1 STAC2 STC2 STK10 STK11 STK38 SULT2B1 SUPT6H SURF2 SURF6 SVEP1 SVIL SYCE2 SYN1 SYNJ2 SYPL2 SYT7 SZT2 TADA1 TAF5 TARS2 TASOR TBC1D22B TBC1D2B TCAP TCF23 TCIM TDP2 TERT TET1 TET2 TF TFCP2L1 TFDP2 TFR2 TFRC THBD THBS3 THPO TIE1 TIMD4 TM6SF2 TMC8 TMCC2 TMEM102 TMEM150B TMEM256 TMPRSS6 TNFRSF10B TNFRSF13B TNFRSF17 TNFSF11 TNFSF13 TNRC6B TNS3 TOMM40 TRAF4 TRAIP TRAPPC6A TRIM10 TRIM27 TRIM38 TRIM40 TRIM58 TRPM7 TRPM8 TSC1 TSC22D4 TSPAN8 TTC39B TTN TUBA4A TUBA8 TUBB1 TUT7 TXLNA TXNDC11 TYK2 TYMP UBA7 UBR2 UGGT2 UGT1A1 UGT1A10 UGT1A3 UGT1A4 UGT1A5 UGT1A6 UGT1A7 UGT1A8 UGT1A9 UGT2B7 UPB1 USP40 VASN VDAC3 VEGFC VPS13A WAS WASHC2C WDR1 WDR6 WDR90 WIPF2 WLS WNT10A WRAP53 WWC2 XDH YTHDC2 ZBTB20 ZBTB45 ZC3H12B ZFAT ZMYM6 ZMYND8 ZNF12 ZNF124 ZNF222 ZNF229 ZNF3 ZNF316 ZNF417 ZNF440 ZNF467 ZNF518A ZNF518B ZNF521 ZNF627 ZNF646 ZNF770 ZNF787 ZNF800 ZNF831 ZPR1 ZSCAN31 ZSWIM1
Column: 41588_2024_1919_MOESM4_ESM.xlsx-Table_S7_Backman_et_al_and_Ge-Gene_symbol

Genes (919): A1CF ABCA1 ABCA6 ABCA7 ABCA8 ABCB10 ABCB11 ABCB6 ABCC2 ABCG2 ABCG5 ABHD14A-ACY1 ACACB ACAD10 ACAN ACE ACO1 ACSM2A ACTG1 ACTN1 ACTN4 ACVRL1 ACY1 ADAMTS10 ADAMTS13 ADAMTS17 ADAMTS3 ADAMTS4 ADAMTS6 ADAMTSL4 ADGRE5 ADH1B ADH1C ADRA1B AEBP1 AGER AKAP11 ALAS1 ALAS2 ALB ALDH16A1 ALDH1L1 ALDH5A1 ALDH8A1 ALDOB ALPI ALPL AMIGO1 AMN AMOTL1 AMPD3 ANGPTL2 ANGPTL3 ANGPTL4 ANGPTL8 ANK1 ANKH ANKRD11 ANKRD12 ANKRD27 ANKS3 ANKZF1 ANO1 APEH APOA1 APOA5 APOB APOC3 APOE ARG1 ARHGAP10 ARHGAP18 ARHGAP21 ARHGEF16 ARK2N ARL6IP4 ARMC5 ARPC1B ARSI ASB8 ASGR1 ASPN ASXL1 ATAD2 ATAD5 ATAT1 ATG16L1 ATG4C ATM ATP11C ATP13A1 ATP7B ATR ATRIP ATXN2 AXIN1 AXL B4GALNT3 BABAM2 BAIAP3 BAK1 BCAM BCAS2 BCL2L1 BCL3 BECN1 BEST2 BIN2 BIRC5 BLTP1 BLTP2 BLVRB BORA BPIFB6 BTG2 BTN3A3 BTNL2 C1orf115 C1orf185 C2 C2CD4A C3 C4B C6orf15 CA1 CABIN1 CACFD1 CACNA1S CAD CALR CARHSP1 CASR CAVIN2 CBFA2T3 CCDC121 CCDC66 CCL22 CCNA2 CCND3 CCNF CCNP CCT6B CD226 CD248 CD36 CD68 CDCA4 CDSN CEACAM20 CEL CELSR2 CERS2 CETP CFAP65 CFAP96 CFTR CGN CGNL1 CHAD CHD2 CHD3 CHEK2 CHTF18 CIB3 CKAP2L CKAP5 CLASRP CLDN10 CLEC11A CLIP1 CLNK CLPX CLSPN CLU CMPK1 CNNM3 CNNM4 CNPY2 COL27A1 COL4A4 COL8A2 COQ4 CP CPNE1 CPT1A CPZ CREB3L1 CREB3L3 CRISPLD1 CRISPLD2 CRLF3 CSF1R CSF3 CSF3R CSPG4 CST2 CST3 CST9 CST9L CTU2 CUBN CUX2 CXCL2 CXCL6 CXCR2 CXCR4 CYP1A2 CYP21A2 CYP24A1 CYP27B1 CYP2A6 CYP2R1 CYP3A7 CYP3A7-CYP3A51P DAP DAXX DCLRE1B DDR1 DDR2 DENND2C DENND4B DGAT2 DGKD DGKZ DHCR7 DHX16 DIAPH1 DIDO1 DLC1 DLK1 DNAH1 DNAH12 DNAH2 DNMT3A DOCK5 DOCK8 DPP9 DRD5 DSCAM DST DTL DUSP16 DYSF E2F2 E2F4 E2F8 E4F1 EBP ECE1 EDEM1 EEF2 EGLN1 EGLN2 EHBP1L1 EIF2AK4 EIF5A ELN ELOVL7 ENG EPB41 EPB41L5 EPB42 EPO EPX ERBB4 ERN1 ESR1 ETV6 ETV7 EXD1 EXOC3L2 EXOC3L4 FAAH2 FAM111A FAM117A FAM186B FAM234A FAP FBLN5 FBN2 FBRSL1 FBXL12 FBXL16 FBXL19 FBXW5 FBXW9 FCGR2A FCGR2B FCGR3A FCGRT FER FGB FGF2 FGFR3 FHOD1 FIBIN FIGNL1 FLG FLNB FMNL3 FN3K FNIP1 FOXA3 FUT2 FXR2 FXYD1 G6PC1 G6PC2 G6PD GABRA3 GATA5 GATM GBA1 GBGT1 GC GCK GCKR GCM2 GFI1B GFPT2 GFUS GGT1 GGTLC1 GHRH GHRHR GHSR GIGYF1 GIPR GJD3 GLI3 GLRX5 GLTPD2 GMPR GNB1 GNL1 GP1BA GP1BB GP9 GPLD1 GPR151 GPR35 GPSM3 GRAMD1A GRAMD2A GRB7 GRK6 GRM4 GRTP1 GSDMB GSE1 GTF2E2 GTF2H1 GUCY2D GYG1 GZF1 H1-4 H2AC14 HAL HAMP HAPLN3 HBA1 HBA2 HBB HBM HDAC6 HDGFL2 HEATR6 HECTD1 HECTD4 HERC1 HGF HGFAC HJURP HK1 HLA-DRB5 HMG20B HNF1A HNF4A HPD HPN HR HSD11B2 HSPA6 HSPA9 HSPG2 HTRA1 HYAL2 ICE1 IFITM5 IFT140 IGF1 IGF1R IGF2BP2 IGFALS IGFBP3 IGFBP6 IGSF23 IHH IL17RA IL17RD IL1A IL27RA INPPL1 INSC INSR INSRR IQGAP2 IRF3 IRS1 IRS2 IRS4 ITGA2B ITGB3 ITPR3 JAK2 JAML JMJD1C JMJD4 KALRN KAT2B KDM2B KDM5B KDM6B KIAA0586 KIFC1 KLF1 KLF2 KLHL20 KNTC1 KRTCAP3 LAPTM5 LARP1 LCAT LCN8 LCORL LDLR LDLRAD4 LILRB5 LIPC LIPG LMO7 LOXL2 LPL LPP LRP1 LRP10 LRP2 LRRC66 LRRC75B LRRC8A LTBP2 LTBP3 LY6G6C LY6G6F LY75 LY75-CD302 MAP3K10 MAP3K11 MAP3K15 MAS1L MC3R MC4R MDC1 MED17 MED20 MED22 MEPCE METRN MFSD2B MICA MICAL1 MITF MLXIP MMACHC MOB3C MOGAT3 MPDU1 MPIG6B MPL MPND MPO MROH2A MRPL9 MRPS15 MRS2 MSR1 MSTN MT1M MTM1 MTMR11 MTMR2 MTOR MUC22 MUC3A MYBPC3 MYH9 MYO9B MYOC NAA25 NAGS NBN NBPF3 NCAPG2 NCOR1 NECTIN2 NEK7 NELFCD NEURL2 NEURL4 NF1 NFASC NFAT5 NFE2 NFIC NGEF NHERF1 NHERF2 NIM1K NINL NKAPL NKPD1 NKX2-3 NLGN2 NLRP3 NLRX1 NOP14 NOTCH1 NOTCH4 NOX4 NPAS4 NPC1 NPC1L1 NPFFR2 NPHP3 NPR2 NPR3 NR0B2 NR1H3 NR1H4 NR1I2 NR1I3 NRBF2 NRK NUP88 OBSCN OPRPN OR10R2 OR10T2 OR2L5 OR2T12 OR6F1 OR6K2 OR6N2 OSGIN1 OVOL1 P2RX7 PAAF1 PACC1 PACSIN1 PAH PAPPA PAPPA2 PARP9 PARPBP PBX1 PCDHGA2 PCDHGA4 PCDHGA8 PCDHGA9 PCDHGB5 PCDHGB6 PCDHGB7 PCDHGC4 PCK1 PCNX3 PCSK9 PDE11A PDE3B PDE4D PDGFRA PDX1 PDZK1 PEAR1 PFAS PFKFB1 PFKL PFKM PFN1 PGGHG PGM2L1 PHAF1 PHC3 PHF19 PHKB PHOSPHO1 PI16 PIEZO1 PIK3CG PKD1 PKD2 PKHD1 PKLR PLA2G12A PLAG1 PLCD1 PLD1 PLEC PLEK PLEKHO2 PLG PLIN1 PLPPR2 PLSCR4 PLTP PMM2 POLB POLE POM121L2 POR PPARA PPARG PPIL2 PPP1R13L PPP1R18 PPP4R1 PRC1 PREB PRELID3B PRKG2 PRPSAP1 PRR12 PRRC2A PRRC2C PRRG3 PSMD13 PSRC1 PTCH1 PTH1R PTK7 PTPN11 PTPN3 PTPN6 PTPN7 PTPRH PTPRJ PVR PXN PYGM RAB38 RAB44 RALGAPB RAP1GAP RASA2 RASAL3 RASGRP2 RASSF1 RBKS RBM14 RBM47 RC3H1 RCL1 REXO4 RFC1 RHAG RHCE RHOD RHOF RIC8A RIF1 RIN1 RIPOR1 RIPOR2 RIPOR3 RLN2 RMC1 RNF128 RNF186 RNF20 RNPEPL1 RORC RPL3L RPL5 RPS6KB2 RRAGC RRBP1 RRM1 RRP12 RSRP1 RTEL1 RTTN RUNX1 S1PR2 S1PR4 SAG SAMD4A SAMHD1 SAPCD1 SBNO2 SCAF1 SCAP SCARB1 SCARB2 SCMH1 SCRN3 SCUBE3 SCYL1 SDCBP2 SEC16B SEC23B SEMA4G SENP3 SERPINA1 SERPIND1 SERPING1 SERPINH1 SETD1B SF3B1 SH2B3 SH2D5 SHANK1 SHBG SHOX SIDT2 SIGLEC1 SIPA1 SIRPG SIRT3 SIX6 SKP2 SLC12A1 SLC12A3 SLC15A2 SLC1A1 SLC22A11 SLC22A12 SLC22A2 SLC22A3 SLC22A7 SLC25A30 SLC25A45 SLC28A2 SLC2A4 SLC2A6 SLC2A9 SLC30A10 SLC30A8 SLC34A1 SLC34A3 SLC39A5 SLC44A4 SLC47A1 SLC4A1 SLC5A2 SLC5A3 SLC6A19 SLC7A9 SLCO1B1 SLCO1B3 SLFN12L SLFN14 SMAD6 SMC4 SMG7 SMIM29 SNAP29 SNX17 SNX8 SP7 SPAG7 SPARC SPATA31H1 SPDL1 SPECC1L SPEM1 SPHK1 SPSB3 SPTA1 SPTB SRRM2 SRSF2 SSTR4 SSTR5 STAB1 STAC2 STC2 STK10 STK11 STK38 SULT2B1 SUPT6H SURF2 SURF6 SVEP1 SVIL SYCE2 SYN1 SYNJ2 SYPL2 SYT7 SZT2 TADA1 TAF5 TARS2 TASOR TBC1D22B TBC1D2B TCAP TCF23 TCIM TDP2 TERT TET1 TET2 TF TFCP2L1 TFDP2 TFR2 TFRC THBD THBS3 THPO TIE1 TIMD4 TM6SF2 TMC8 TMCC2 TMEM102 TMEM150B TMEM256 TMPRSS6 TNFRSF10B TNFRSF13B TNFRSF17 TNFSF11 TNFSF13 TNRC6B TNS3 TOMM40 TRAF4 TRAIP TRAPPC6A TRIM10 TRIM27 TRIM38 TRIM40 TRIM58 TRPM7 TRPM8 TSC1 TSC22D4 TSPAN8 TTC39B TTN TUBA4A TUBA8 TUBB1 TUT7 TXLNA TXNDC11 TYK2 TYMP UBA7 UBR2 UGGT2 UGT1A1 UGT1A10 UGT1A3 UGT1A4 UGT1A5 UGT1A6 UGT1A7 UGT1A8 UGT1A9 UGT2B7 UPB1 USP40 VASN VDAC3 VEGFC VPS13A WAS WASHC2C WDR1 WDR6 WDR90 WIPF2 WLS WNT10A WRAP53 WWC2 XDH YTHDC2 ZBTB20 ZBTB45 ZC3H12B ZFAT ZMYM6 ZMYND8 ZNF12 ZNF124 ZNF222 ZNF229 ZNF3 ZNF316 ZNF417 ZNF440 ZNF467 ZNF518A ZNF518B ZNF521 ZNF627 ZNF646 ZNF770 ZNF787 ZNF800 ZNF831 ZPR1 ZSCAN31 ZSWIM1
Column: 41588_2024_1919_MOESM4_ESM.xlsx-Table_S7_Backman_et_al_and_Ge-Ensembl_ID

Genes (592): A1CF A2M ABCA1 ABCA6 ABCB1 ABCB10 ABCB11 ABCB4 ABCB6 ABCC2 ABCC3 ABCG2 ABCG5 ABCG8 ABHD15 ACAN ACER2 ACKR5 ACO1 ADAMTS17 ADAMTS3 ADAMTS6 ADAMTS8 ADAMTSL2 ADCY6 ADGRL4 ADH1B ADIPOR1 AHSP AKR1C4 AKT1 ALB ALDH1L1 ALPI ALPL AMPD3 ANGPTL2 ANGPTL3 ANGPTL4 ANGPTL8 ANK1 ANKRD12 ANKS3 APEH APOA1 APOA5 APOB APOC3 APOE AQP9 ARG1 ARHGAP10 ARHGAP15 ARHGAP18 ARHGDIB ASGR1 ASXL1 ATG4C ATM ATP2A1 ATP7B ATR AXL B4GALNT3 BAIAP3 BAK1 BCL2L1 BFSP1 BIN2 BLM BMP1 BRCA1 BRCA2 BRIP1 BTG2 C10orf88 CA1 CAD CALCR CALR CAMK1G CAPN15 CARHSP1 CASR CAVIN2 CCBE1 CCDC3 CCND3 CCNF CD226 CD300LG CD36 CDC25B CDK18 CDK6 CDKN2A CETP CFDP1 CGN CGNL1 CHEK1 CHEK2 CHPF2 CHRNE CHST3 CHTF18 CILP CKAP2L CLDN10 CLEC3A CLSPN CNNM3 CNNM4 CNPY2 COL18A1 COL1A1 COL24A1 COL27A1 COL4A4 COL5A3 COL8A2 COLGALT2 COLQ COQ8A CPAMD8 CPD CPS1 CPT1A CPZ CREB3L3 CRISPLD1 CRISPLD2 CRLF3 CRYBB2 CSF3R CSPG4 CST3 CST9L CSTL1 CTDP1 CUBN CXCL2 CXCR2 CXCR4 CYP26B1 CYP27B1 CYP2A6 CYP2R1 CYP51A1 CYP7A1 DBH DCLRE1B DDR2 DENND1C DENND4B DENND4C DGAT2 DGKZ DHCR7 DHX38 DISP1 DNMT3A DOCK5 DOCK6 DOK1 DPP4 DPP9 DTL E2F4 E2F7 E2F8 EDEM1 EDEM2 EDEM3 EGLN2 EIF2B2 ELOVL7 ENPEP ENPP1 EPB41 EPB42 EPO EPOR EVI5 EXOC3L2 EXOC3L4 EXTL3 F11 FAM117A FAP FBXO17 FBXO7 FCGR2B FCGRT FERD3L FES FGFR3 FIBIN FKBP9 FLG FLNB FLT3 FOXA3 FOXE3 FRYL FRZB G6PC1 G6PC2 GALNT2 GAS6 GATM GBA1 GC GCK GCKR GCM2 GFI1B GFPT2 GGT1 GH1 GHR GHRH GHRHR GHSR GIPR GLRX5 GMPR GNB1 GP1BA GP1BB GP5 GP9 GPAM GPLD1 GRK5 GRK6 GUCY1A1 HAL HAMP HBA2 HBB HBM HDHD5 HEATR6 HELZ2 HFE HGF HGFAC HGS HHIPL1 HK1 HMCN1 HMG20B HMGA2 HMGCR HNF1A HNF4A HNRNPUL2 HPN HSD17B2 HSF4 HSPA9 HTRA1 HYAL2 IFITM5 IFRD2 IGF1R IGF2BP2 IGFALS IGFBP3 IGFBP6 IHH IL11 IL21R ILK INHBE INPPL1 INSR INSRR IQGAP2 IRS1 ITGA2B ITGB3 ITIH4 JAK2 KCNA7 KDM1A KDM5B KEAP1 KIF16B KITLG KLF1 KLHL9 LCAT LDLR LDLRAP1 LIPC LIPG LMNA LOXL2 LOXL3 LPL LRIG3 LRP2 LRP5 LY75 LZTR1 LZTS2 MARCHF8 MARCO MC3R MC4R MED22 MEGF8 MEP1A MFSD2B MICALL1 MINPP1 MIP MKRN3 MLH1 MMACHC MOB3C MPIG6B MPL MPO MSTN MTMR11 MYBPC3 MYD88 MYH7 MYH9 MYLIP MYO1B MYO9B NBEAL2 NBL1 NELFA NF1 NIM1K NINL NLRC3 NLRP3 NOS3 NOX4 NPC1 NPC1L1 NPHS1 NPR1 NPR2 NPR3 NR0B2 NR1H3 NR1H4 NR1I2 NR1I3 NR2F6 NRG4 NTSR1 OBSCN OCA2 OGDHL OMA1 OR4C11 OR51A2 OR51S1 ORMDL3 PACSIN2 PALB2 PAPPA PAPPA2 PARN PARP10 PCDH12 PCK1 PCNA PCSK6 PCSK9 PDE11A PDE3B PDE5A PDZK1 PEAR1 PFKL PFKM PGAP3 PI4KA PIEZO1 PIK3C3 PITX1 PKD1 PKDCC PKHD1 PKLR PKP2 PLA2G12A PLA2G12B PLCD1 PLCD3 PLCE1 PLD1 PLEKHO2 PLIN1 PLOD1 PLTP POLB POLE POR POU1F1 PPARA PPARG PPIL3 PRAMEF5 PRELID3B PRKG2 PRMT8 PROC PROS1 PRPSAP1 PTCH2 PTPN11 PTPN7 PTPRH PTPRJ PUS7 PVR RAB23 RAB8B RARA RASA2 RASA3 RASAL1 RASGRP2 REN RFC1 RHAG RHCE RHOF RHPN2 RIC1 RIN2 RIN3 RIPOR1 RIPOR3 RMC1 RNF186 RNF187 RNF20 RNF217 RNPEPL1 RPS6KB2 RRBP1 RRM1 RRM2 RTEL1 RTL1 RTTN S1PR4 SAG SAMHD1 SBNO2 SCAP SCARB1 SCARF1 SCMH1 SCRN3 SCUBE3 SEC16B SEC23B SEL1L SEMA4G SERPINF2 SERPINH1 SF3B1 SGMS2 SGPL1 SH2B3 SH3TC1 SHBG SIGLEC1 SIM2 SIMC1 SKP2 SLC10A2 SLC12A1 SLC12A3 SLC13A1 SLC13A5 SLC16A12 SLC22A12 SLC22A2 SLC22A6 SLC22A7 SLC25A37 SLC27A3 SLC2A9 SLC30A8 SLC34A1 SLC34A3 SLC39A5 SLC45A2 SLC47A1 SLC4A1 SLC5A12 SLC5A2 SLC6A19 SLC7A9 SLCO1B1 SLCO1B3 SLFN14 SMAD6 SMARCD2 SMOX SNX8 SPHK1 SPHK2 SPRED2 SPRING1 SPTA1 SPTB SSH1 SSTR5 STAB1 STAB2 STBD1 STK38 STOM STRN SVEP1 SYNJ2 SYT17 TACR3 TADA1 TBC1D2B TBCA TCF19 TCIM TENT5C TERT TET1 TET2 TFR2 TFRC TG TGFB3 THBS3 TIMD4 TLK1 TLL2 TM6SF2 TMC8 TMEM120B TMPRSS6 TNFRSF10B TNFRSF13B TNFRSF17 TNFSF13 TRIM10 TRIM27 TRIM68 TSHR TTC7A TTN TUBB1 TYMP TYR UBR2 UGGT2 UGT1A1 UGT1A10 UGT1A3 UGT1A4 UGT1A5 UGT1A6 UGT1A7 UGT1A8 UGT1A9 UGT2A3 UHRF2 USP40 VWF WDR6 WDR76 WLS WNT1 XDH ZFAT ZNF12 ZNF438 ZNF627 ZNF783 ZSWIM1
Column: 41588_2024_1919_MOESM4_ESM.xlsx-Table_S9_470k_DeepRVAT_gene_di-Gene_symbol

Genes (591): A1CF A2M ABCA1 ABCA6 ABCB1 ABCB10 ABCB11 ABCB4 ABCB6 ABCC2 ABCC3 ABCG2 ABCG5 ABCG8 ABHD15 ACAN ACER2 ACKR5 ACO1 ADAMTS17 ADAMTS3 ADAMTS6 ADAMTS8 ADAMTSL2 ADCY6 ADGRL4 ADH1B ADIPOR1 AHSP AKR1C4 AKT1 ALB ALDH1L1 ALPI ALPL AMPD3 ANGPTL2 ANGPTL3 ANGPTL4 ANGPTL8 ANK1 ANKRD12 ANKS3 APEH APOA1 APOA5 APOB APOC3 APOE AQP9 ARG1 ARHGAP10 ARHGAP15 ARHGAP18 ARHGDIB ASGR1 ASXL1 ATG4C ATM ATP2A1 ATP7B ATR AXL B4GALNT3 BAIAP3 BAK1 BCL2L1 BFSP1 BIN2 BLM BMP1 BRCA1 BRCA2 BRIP1 BTG2 C10orf88 CA1 CAD CALCR CALR CAMK1G CAPN15 CARHSP1 CASR CAVIN2 CCBE1 CCDC3 CCND3 CCNF CD226 CD300LG CD36 CDC25B CDK18 CDK6 CDKN2A CETP CFDP1 CGN CGNL1 CHEK1 CHEK2 CHPF2 CHRNE CHST3 CHTF18 CILP CKAP2L CLDN10 CLEC3A CLSPN CNNM3 CNNM4 CNPY2 COL18A1 COL1A1 COL24A1 COL27A1 COL4A4 COL5A3 COL8A2 COLGALT2 COLQ COQ8A CPAMD8 CPD CPS1 CPT1A CPZ CREB3L3 CRISPLD1 CRISPLD2 CRLF3 CRYBB2 CSF3R CSPG4 CST3 CST9L CSTL1 CTDP1 CUBN CXCL2 CXCR2 CXCR4 CYP26B1 CYP27B1 CYP2A6 CYP2R1 CYP51A1 CYP7A1 DBH DCLRE1B DDR2 DENND1C DENND4B DENND4C DGAT2 DGKZ DHCR7 DHX38 DISP1 DNMT3A DOCK5 DOCK6 DOK1 DPP4 DPP9 DTL E2F4 E2F7 E2F8 EDEM1 EDEM2 EDEM3 EGLN2 EIF2B2 ELOVL7 ENPEP ENPP1 EPB41 EPB42 EPO EPOR EVI5 EXOC3L2 EXOC3L4 EXTL3 F11 FAM117A FAP FBXO17 FBXO7 FCGR2B FCGRT FERD3L FES FGFR3 FIBIN FKBP9 FLG FLNB FLT3 FOXA3 FOXE3 FRYL FRZB G6PC1 G6PC2 GALNT2 GAS6 GATM GBA1 GC GCK GCKR GCM2 GFI1B GFPT2 GGT1 GH1 GHR GHRH GHRHR GHSR GIPR GLRX5 GMPR GNB1 GP1BA GP1BB GP5 GP9 GPAM GPLD1 GRK5 GRK6 GUCY1A1 HAL HAMP HBA2 HBB HBM HDHD5 HEATR6 HELZ2 HFE HGF HGFAC HGS HHIPL1 HK1 HMCN1 HMG20B HMGA2 HMGCR HNF1A HNF4A HNRNPUL2 HPN HSD17B2 HSF4 HSPA9 HTRA1 HYAL2 IFITM5 IFRD2 IGF1R IGF2BP2 IGFALS IGFBP3 IGFBP6 IHH IL11 IL21R ILK INHBE INPPL1 INSR INSRR IQGAP2 IRS1 ITGA2B ITGB3 ITIH4 JAK2 KCNA7 KDM1A KDM5B KEAP1 KIF16B KITLG KLF1 KLHL9 LCAT LDLR LDLRAP1 LIPC LIPG LMNA LOXL2 LOXL3 LPL LRIG3 LRP2 LRP5 LY75 LZTR1 LZTS2 MARCHF8 MARCO MC3R MC4R MED22 MEGF8 MEP1A MFSD2B MICALL1 MINPP1 MIP MKRN3 MLH1 MMACHC MOB3C MPIG6B MPL MPO MSTN MTMR11 MYBPC3 MYD88 MYH7 MYH9 MYLIP MYO1B MYO9B NBEAL2 NELFA NF1 NIM1K NINL NLRC3 NLRP3 NOS3 NOX4 NPC1 NPC1L1 NPHS1 NPR1 NPR2 NPR3 NR0B2 NR1H3 NR1H4 NR1I2 NR1I3 NR2F6 NRG4 NTSR1 OBSCN OCA2 OGDHL OMA1 OR4C11 OR51A2 OR51S1 ORMDL3 PACSIN2 PALB2 PAPPA PAPPA2 PARN PARP10 PCDH12 PCK1 PCNA PCSK6 PCSK9 PDE11A PDE3B PDE5A PDZK1 PEAR1 PFKL PFKM PGAP3 PI4KA PIEZO1 PIK3C3 PITX1 PKD1 PKDCC PKHD1 PKLR PKP2 PLA2G12A PLA2G12B PLCD1 PLCD3 PLCE1 PLD1 PLEKHO2 PLIN1 PLOD1 PLTP POLB POLE POR POU1F1 PPARA PPARG PPIL3 PRAMEF5 PRELID3B PRKG2 PRMT8 PROC PROS1 PRPSAP1 PTCH2 PTPN11 PTPN7 PTPRH PTPRJ PUS7 PVR RAB23 RAB8B RARA RASA2 RASA3 RASAL1 RASGRP2 REN RFC1 RHAG RHCE RHOF RHPN2 RIC1 RIN2 RIN3 RIPOR1 RIPOR3 RMC1 RNF186 RNF187 RNF20 RNF217 RNPEPL1 RPS6KB2 RRBP1 RRM1 RRM2 RTEL1 RTL1 RTTN S1PR4 SAG SAMHD1 SBNO2 SCAP SCARB1 SCARF1 SCMH1 SCRN3 SCUBE3 SEC16B SEC23B SEL1L SEMA4G SERPINF2 SERPINH1 SF3B1 SGMS2 SGPL1 SH2B3 SH3TC1 SHBG SIGLEC1 SIM2 SIMC1 SKP2 SLC10A2 SLC12A1 SLC12A3 SLC13A1 SLC13A5 SLC16A12 SLC22A12 SLC22A2 SLC22A6 SLC22A7 SLC25A37 SLC27A3 SLC2A9 SLC30A8 SLC34A1 SLC34A3 SLC39A5 SLC45A2 SLC47A1 SLC4A1 SLC5A12 SLC5A2 SLC6A19 SLC7A9 SLCO1B1 SLCO1B3 SLFN14 SMAD6 SMARCD2 SMOX SNX8 SPHK1 SPHK2 SPRED2 SPRING1 SPTA1 SPTB SSH1 SSTR5 STAB1 STAB2 STBD1 STK38 STOM STRN SVEP1 SYNJ2 SYT17 TACR3 TADA1 TBC1D2B TBCA TCF19 TCIM TENT5C TERT TET1 TET2 TFR2 TFRC TG TGFB3 THBS3 TIMD4 TLK1 TLL2 TM6SF2 TMC8 TMEM120B TMPRSS6 TNFRSF10B TNFRSF13B TNFRSF17 TNFSF13 TRIM10 TRIM27 TRIM68 TSHR TTC7A TTN TUBB1 TYMP TYR UBR2 UGGT2 UGT1A1 UGT1A10 UGT1A3 UGT1A4 UGT1A5 UGT1A6 UGT1A7 UGT1A8 UGT1A9 UGT2A3 UHRF2 USP40 VWF WDR6 WDR76 WLS WNT1 XDH ZFAT ZNF12 ZNF438 ZNF627 ZNF783 ZSWIM1
Column: 41588_2024_1919_MOESM4_ESM.xlsx-Table_S9_470k_DeepRVAT_gene_di-Ensembl_ID

Paper: PMC11525182
